Source: Rummagene, which extracts columns of genes from supplementary tables. Genes are given as human symbols even where the study used another organism, and not in the table's order.

Genes (13): BMP2, BMP4, BMPR1B, DAZL, DHH, FGF18, FGFR3, GAPDH, HES4, HES5, JAG2, NOG, PDGFD
Column: FEB4-13-833-s003.docx-0-Gene_symbol
Caption: of the target gene – Ct of GAPDH. Primer sequences are listed in Table **S1**  Table S1. List of primers used for research. Table S3. List of top 5 DEGs included in downregulated signaling pathways when DEGs of cluster 1 are sorted in descending order by the absolute value of log2FC. Table S4. List of top 5 DEGs included in upregulated signaling pathways when DEGs of cluster 1 are sorted in descending order by the absolute value of log2FC. Table S6. List of genes whose expression was changed at 1 week after hatch compared with hatch in downregulated signaling pathways. One week after hatch/hatch represents the mean value of 1 week after hatch divided by the mean value of hatch for each normalized gene expression  Click here for additional data file

Genes (5): DLL4, HES4, HES5, ID1, JAK1
Column: FEB4-13-833-s003.docx-1-Gene

Genes (5): ATP2A2, GRK3, PDGFD, RXRA, TGFB2
Column: FEB4-13-833-s003.docx-2-Gene

Genes (14): BMP2, BMP4, BMPR1B, CTBP1, HES4, ID1, ID2, ID4, IL10RB, NCOR2, NOG, NOTCH2, SOCS6, SPRY2
Column: FEB4-13-833-s003.docx-3-Gene

Paper: PMC10153307
